Paper: PMC12662563
Source: Rummagene, which extracts columns of genes from supplementary tables. Genes are given as human symbols even where the study used another organism, and not in the table's order.

Column: medi-104-e45473-s001.xlsx-Supplementary_file_2-Gene_symbol
Genes (1277): TSC22D1 KLRB1 ABCC4 CXADR SLC1A1 ALOX5 DAPP1 CNR1 RHOH TACC3 PPL TRAPPC14 CD4 DNAH9 REST RHOBTB1 REV3L KLF9 PCOLCE2 SH2D1A IER2 SOX9 HBEGF NCF4 SNAI1 IGH NAALAD2 GRAMD2B TNS3 SSR4 RND1 COL1A2 SEMA3G GABARAPL1 MATK PCLAF LGMN TGFB2 TRIM22 FBP1 ABCC10 MT1F BMP4 KNTC1 NCKAP1L DCK MAP3K8 SRF NOC4L DAAM2 CCR2 GNPTAB XPNPEP2 SPAST MARCO SPMAP2 CXCL5 CD79A TMX4 PHLPP1 CCNG2 PCSK7 CRLF3 ARAP2 CEBPZ ARMCX1 LAMA2 FOS DDR2 AHNAK PML ZBTB7A CXCL9 SPINT2 FCGR2B ARPC1B CD72 GPRC5A SMPDL3A ZBED2 CTSS TCF7L2 GSAP CLEC10A CD27 IL1B NUP42 PLXNC1 JADE2 FOSB IL2RG CXCL10 ZNF423 CKAP2 JMJD4 JPT1 CCDC59 SORT1 THY1 FOLR2 GMFG JUND DOCK2 NUP43 CXCL11 HLA-DRB1 TMEM135 FOSL2 CXCL12 STK10 SGCD DNAJB1 DPEP2 ZFP36 TMEM51 P2RY6 MYH11 CIITA WASF3 SAMSN1 NKG7 VASH1 ZBTB1 APOBEC3B ICA1 VNN2 SERPINA1 LILRB1 TRIM14 SGPL1 DEF6 IGFBP6 CCDC88A PTPRG SCAF4 LAT SLC25A37 OLFM1 MAT2A TIMP1 BTK GPR65 LPXN GGT5 NXPE3 BHLHE40 SEL1L3 DPP3 GZMA DEPP1 KIF4A ADM PRF1 CTH TOB1 PLA2G2E STC1 STAT1 PHKA1 BTG2 PKIA TOX ITGA4 LAMA4 SLC2A6 GPR137B RRP12 CFH HCK LY86 MT1M PDE4D TNFRSF25 MRS2 GEMIN4 BUB1 SLC25A4 GIMAP6 SCD FYB1 ZFAND5 CSK PLCB4 TYMS NCF1 TRHDE AASS LEF1 VEGFC WNT11 EMP3 GPR171 PLA2G7 PPFIA2 PXDC1 PMAIP1 CCL25 BRCA1 CHRDL1 USP12 PSMB8 SORL1 IRS2 XCL1 JCHAIN SYK CELSR1 DOK2 HLA-DPA1 LRRC15 ABCC3 PDCD1LG2 DENND2D HPSE SYNGR1 GPC5 EPHB3 DNAJB12 HS3ST2 NR4A3 NBN PLA2G2D MC3R LGR4 DOCK10 MICAL2 ADH1B IGK HIF3A CALML4 ATP2C1 ZAP70 LPAR2 BAZ1B RPS4Y1 HSPB2 SIK1 PRDM1 HAS1 EXOSC2 FCMR BMAL1 ALPL NFIL3 IER5 CKS2 SLC2A3 TEFM RND3 CORO2B MS4A1 COL5A2 SNX10 PNRC1 PER2 ATM MSX2 DDIT4 EGR1 CD74 MXRA5 PF4V1 EPHB2 MX2 CA2 KIF11 DPYSL3 CORO7 PLS1 FBLN2 ELL2 CDC42EP4 RESF1 CDKN1A MAST1 DLC1 ENOSF1 SOCS3 MREG ADAP2 USP19 TTLL1 PPP4R4 TBC1D9 PCDH1 TAPBPL ETS2 ARHGEF18 MAPK7 PARP12 BANK1 EFNB2 NUP62 VAV1 ERAP1 MAP4K1 SMARCAL1 GZMK ATP6V0E2 HOXB6 POU2AF1 DAZL ADIRF LIF GSN PIM2 NPL GNLY CYTIP LSM12 SLC39A8 DOK3 CCN1 EIF1 PRDX4 NAV2 CD7 CD180 RASGRP3 PPCDC TMEM100 TNFRSF10B RTP4 OVGP1 ARC WNT5B LILRB3 COL1A1 SLC15A3 NAGK P2RX5 FCGR3B SEMA4C MAN1A1 ADIPOQ GYPB GTSE1 TUSC2 PILRA LEP TNFRSF10D TBC1D31 TIMP4 HS3ST3A1 PPARG LAD1 MELK SPSB1 NUP210 FOXC1 RPGR FCER1A RRAD LDLRAD4 IL21R LY75 RPS21 PNMT CRYBA4 ITGB7 LAMP3 SERPINA5 DIMT1 TBX3 DDX21 KYNU PLIN1 GRB10 ING1 AIM2 TLR1 CASP1 CCL18 NCOR2 BCR PIK3CD EGFR PAX5 MCHR1 CCR7 CCNB1IP1 ARPC5 LPL CHST7 ICAM3 LBR SMCO4 FKBP11 DCAF1 LZTS1 KCNK3 RYR2 SEL1L HK3 PTPN6 CDCP1 ADCY7 CCNE1 BIN2 TNFSF11 CD300A IRF4 PITX1 IRAG2 ANG SOCS2 LMOD1 CD3D CYFIP2 YTHDC1 MT1G KCNN3 IKZF1 COL3A1 NTRK3 SP140 GGA2 PPP1R15A PLPP3 CD33 CNN1 CCDC170 H1-10 DIO3 RALGPS2 PGAP6 AOX1 CYRIB SAP30 GOLM1 PCDH12 PASK IL10RA SLC39A14 FADD FN1 ACACB TFEC BHMT2 CCNL1 PVRIG CLDN11 PLBD1 LCP1 CP SYNGR2 HLA-DRA LTB NPR1 LIME1 PBK PLIN2 USH1C SDC4 CCR5 CD52 FZD10 DNAJC12 RASSF4 COL5A1 KCNH6 RASSF2 GULP1 AQP9 PSMD11 AURKA SORBS1 FUT7 TIPARP RBM47 CCL13 SPRY1 CASP8 PLGRKT SMAD3 CLEC7A ZBTB16 DENND1B UAP1 ST14 PLN FOXC2 SELPLG PSTPIP1 SPATA2 IL32 LY9 PTN HIRIP3 CRLF1 SLC31A2 LPAR1 MCM5 SLC19A2 APOL2 IL5RA GADD45A SLC35F5 TNFSF10 CD48 CCR1 OXLD1 P2RY13 STK24 ABHD3 CKLF MDK TAF1C C6 HMMR ACKR3 IDO1 TMEM176B CSF2RA ZBTB14 PTGS2 NPY1R NOD2 CYBA TRIM33 TSPYL2 SORBS3 CDC20 CXCL13 IFI27 ABCF2 S100A8 GEM CD19 KCNJ6 C1orf21 CENPM ISG20 ANGPTL7 SFRP1 PPARGC1A SYNJ2 GPX3 H2AJ CHKA SIGLEC15 CITED2 MID1IP1 HNMT FFAR2 PIK3CG SMAD7 DNAJC10 SKAP2 ZNF107 KCNAB1 KANSL1L ADH1A GALNT3 SLC15A2 FEM1B MZF1 C2 LIPE CYTH4 ZFPM2 ZEB1 PRG2 ITGA7 BDKRB2 RPS6KA1 MTSS1 ASPM PELI1 PLCH2 LST1 NR4A2 TRAT1 ABLIM1 LRRC17 PC LINS1 IQGAP2 XAF1 ZKSCAN4 SDC3 S100A9 CSF1R SSX2IP TEX13A SEC23B DUSP4 PLEK OTULINL ACADL MRPS11 PRSS23 CD6 SPP1 HLA-DPB1 CDK5 BTN3A1 PNOC MAD2L1 LYZ TENT5C ADAMDEC1 LDLR MARCKS NAMPT TNFRSF17 PCK1 MAGI2 CDK1 TMEM158 TGFBR3 PSMB9 PLPPR4 CHN1 SERPINA3 RAD51AP1 TYROBP PIK3R1 GHR ZNF574 WAS GZMH APOBEC3G AXL FGFR1 DTL BMP1 LAP3 CBLB PIGA DUSP5 ATXN1 CDKAL1 PTPRC BATF YAP1 TAPBP SLC46A3 CTSH IFNAR2 VAMP8 ADAM12 MRPL35 PPP2R5C LHCGR ZFP36L2 ARHGAP45 RHOB NID2 DDX24 TREM2 SPPL2B APLNR OAS1 CLN6 ADA2 TF CD3E TRIB2 KCNMA1 SEMA4A KLF4 EVI2B ITGAL IER3 CCN5 TMOD1 CBR1 NR4A1 SRSF7 ZNF671 VEGFA IL27RA FOXO1 GZMB SLC16A7 LOXL2 VOPP1 SCN9A ADGRG2 HLA-G CYBB LXN BTN2A2 RGS16 WNT5A ZCCHC14 LILRA6 DPP4 MLIP AKR1B10 PHF1 TBL1X APOB CAPG FSTL3 ARRB2 CD200 PBXIP1 HLA-DQB2 ADISSP TPPP3 PIM1 ENTPD1 CRY2 PSMB10 DUSP1 TSPAN1 OSBPL3 TNS2 HNRNPA1 MNAT1 NEDD9 PEX5 LILRB4 ASPN IFIH1 ITGAM SVEP1 CXCR3 ITK PCDHB6 ID2 NREP MKI67 OLFML2B H1-0 ENPP1 PTTG1 SLC29A3 RBPMS CEBPD NLRP3 NFKBIA ARG2 NFE2L3 UBN1 GBP1 MICB SSRP1 GIMAP4 MMP3 RAN BICD2 LY96 P2RY2 CPVL C1orf54 STXBP2 RADX DOCK4 CBS NTRK2 CDH19 ZNF74 ACP2 BIRC3 TMEM127 APOLD1 RMI1 SLAMF7 CORO1A CHRM3 AGA MS4A6A EFHD1 RNASE4 GPR20 RAD17 GALNT6 FMO1 TPD52L1 MTMR2 MAB21L2 TFPI TOP2A MAU2 PLEKHO1 NUSAP1 NID1 PLAC8 ID4 GNG7 TNFSF15 ATP1A2 TAGLN2 TDO2 ATOX1 MACROD1 ME1 C1QA RECK BCL2L11 TK1 DMXL2 CTSC EDNRB CCR6 MPPE1 MEF2C TRA2B CD3G PIGV RETREG1 CXCR4 CX3CR1 BTN3A3 ORAI2 MMP13 HLA-DOA FAXDC2 TMEM47 MSL3 BMP2K LY6E SEMA4D PTPN7 RASGRP2 ADH1C AREG PRKCB MKNK2 BAX CYLD LAT2 MARCKSL1 ENC1 TIA1 GUCY1B1 CXCR6 RBMS3 RCBTB1 CD28 CD86 RAD51 FHL5 SAV1 HLA-DMB SH2D3A CD58 KMO NPR2 BZW1 DPT MSR1 CDO1 MAFF MAP1B NAIP ADCY2 BTG3 TLN2 EIF1AY FNDC4 ASTE1 ITGAX SRD5A1 RASGRP1 PDLIM3 IFRD1 LCP2 ROR2 TNFSF9 IL7 C7 HOXC10 BRWD1 TPX2 MZB1 MECOM ENPP4 TBX2 JUNB HNRNPM NPRL2 SCML1 LPP CAMSAP2 ADAMTS5 ATP9A GJA4 ADAMTS1 IL18 TMEM8B KIF20A FAH EVI2A CADM4 EPOR ABTB2 SPAG4 TENM4 APOD FRMD4B PDE1C RERGL CCL5 CDH11 PTEN SEMA3E GCA QPCT GGH CYP4B1 SLCO4A1 HLA-DOB FADS3 CASKIN2 WASL SELL FCGR2C CSRP2 ABHD5 PRKCQ NCF2 SOX4 SLC6A8 CFP MACROH2A2 MCM10 FASN ARHGAP4 TFAP2A ST8SIA1 IDH2 TLR7 ELF4 SPTBN1 PER3 AIF1 SPIDR TOM1L1 ZFP36L1 RRM2 VDR EAF2 NCR3 MTHFD2 CD84 MTHFR OSR2 MMP9 PHTF2 WWC1 ISG15 ASMT FMO2 STXBP6 CAMK1D LYL1 SPOCK2 NMI TOX3 SLC36A1 MT1E NCAPG CEMIP MMP1 SIX3 HLA-DQB1 FMNL1 ADAM28 UCP2 RAP2B NDNF CRTAM PPP2R1B BNIP3 TENM1 BMP5 FZD2 SLAMF1 FAP KLF2 CENPF CRYAB DCXR TCEAL2 AR BCL11A STON1 LAX1 RNASET2 CRIP1 PDE6D P2RX7 ARHGDIB TCL1A ZNF230 PID1 FCGR2A KLRD1 NOVA1 PCDHB12 SIGLEC1 AKR1C1 KCNE4 RABGAP1L AOC3 SHTN1 ABCA8 DTNB SLAMF8 SECTM1 APOBEC3F SYNE1 DYNC2I1 LRCH4 DFFB CX3CL1 CLCN3 BCL6 PTX3 RTN1 RELA GASK1B DHRS9 TTC9 TSPAN13 OLFM4 KCNQ1 PARD3 JUN MR1 SERPINB10 ZMYM2 CD244 ARHGAP25 H2BC3 KLHL22 KCNJ5 RAC2 TRAF3IP2 PLXNA1 ZNF331 BCL11B NRCAM ZNF652 ME2 PPP1R16B CSF2RB ITM2C SLPI MYC PLCG2 DDX60 LMO4 HEATR3 TEX2 CLEC4A SRPX ECT2 ACSM5 BCL2A1 BCLAF1 NEUROG3 LAPTM5 EHBP1 FKBP5 PLXNB2 SIGLEC7 GPR25 FOXO3 MT1X HMGB2 EMX2 KCNN4 CLDN7 ST3GAL6 CD247 BTN3A2 SLC37A4 CLDN5 NPC1 PAK5 APOL1 LGALSL KLHL26 LCK ADGRE2 SPOCK1 DYRK3 PYCARD HES1 EREG NRG2 MAPRE3 SASH1 IL1RN FPR3 PTPRO THEMIS2 MYBL1 FGF2 DCLRE1A FOSL1 LTBP4 OLFML1 UBE4B MAP3K12 GFRA2 SHCBP1 NLGN4X IL7R MNDA RAMP2 GLRX NDC80 CEP55 FCN1 CD14 HBE1 NRGN TSKU CR1 ST6GAL1 LGALS2 NR1H3 TPD52 BAG3 EXOC2 PCDH9 ITGB2 SKP2 SPATA6L GPRASP1 ACOT7 CST7 SNED1 KLHL29 MLF1 PDE4B KCNAB3 ELANE NLGN1 ZNF710 FAM107A TEAD3 KLF5 NOL3 MAOA UBE2L6 CXCL8 MT1H IL15 PGAP1 CD2 ZFHX3 CLSTN2 DST CNPY3 ATP2A3 SLC3A2 AOC2 SDC1 DLGAP5 ACAP1 DOCK9 GDF15 DOCK6 LGR5 IRF8 SLC12A8 DDX3Y GADD45B VAV3 CD8A SLC6A3 RUNX3 PHGDH ACP5 MMP24 JAK2 ADRA2A RIGI MAN2B1 TGIF1 SLC38A12 DCT FABP4 TM4SF1 RGCC MYOC MYO1F AOAH GPSM3 NPAS2 HLA-DMA TRIM29 BCL7A SPRY2 YIPF2 CD53 ABCA5 CEP72 TLR8 KLF6 CCDC102B MAPK8 PNPLA2 EIF5 GATA3 PRKX VAC14 CXCL6 ST8SIA4 CD38 RGS2 NDRG2 ENG MOCS1 TAGLN CDC14A SHOX2 STK3 CD37 LAIR1 INHBB GAP43 YME1L1 CCL24 RNASEL SLC7A7 IL1R1 LMO3 TRAF3IP3 SIT1 PDK4 PHLDA1 GMIP BIN1 EBF2 SAC3D1 FGR LAMA3 OLR1 PDLIM7 CFD GEMIN6 ASS1 KLHL21 IL2RA HSD11B1 LYVE1 LRRC1 RHOBTB3 SPI1 SH3BP2 IRAK3 RMND5A IGLL1 ARID5B CD300C AGTR1 OPRL1 ACKR1 PTPRCAP PLAAT4 DUOX2 CXCL2 IFIT1 TOP6BL GPD1 LILRB2 COTL1 MTUS1 ATF3 LOXL1 BLNK GPHN IL33R ZNF395 NUDT1 BAIAP2 IGLL5 CIDEC CAMTA1

Column: medi-104-e45473-s001.xlsx-Supplementary_file_3-Gene_symbol
Genes (2192): CLPTM1 FLOT2 EPHA4 MTDH PEA15 PXN TIMP2 NUP188 FGFRL1 NETO1 SAMD1 TRIM3 PDLIM7 SLC25A37 EEF1D CDK16 SLCO1A2 UBN1 YWHAB FAM168B ASXL3 SNAP23 IZUMO1 BRSK1 HDAC9 FAM222B SLC4A2 ANKRD16 CEP89 PPP1R14D FBXO10 RARA CAPNS1 ARHGEF11 ERBB2 RNF40 KDM6B TYRO3 ESYT2 PRAF2 ANKRD12 CCNI MPRIP PNMA2 PKP2 DAGLA COMMD5 FKBP7 FAM43A MVD ATXN1L WIZ TRAF3IP3 GMPS PTPN14 AMHR2 SAR1A CAPRIN2 PFN1 SEMA4D IER3IP1 TPM2 ADAMTSL4 ELAVL1 CDC34 FCMR RERE PSMF1 ALOX5 SNRPE SARAF OVOL3 ATP6V0C RAB7A LAIR2 ATP9B IKZF4 ANGEL1 CLDN18 CD46 TXLNA ZBTB22 SBNO1 LRRC58 FSTL4 C1S IDUA TMCC2 TCERG1 SHC1 LAMP1 C1QTNF1 DHX35 SET TRRAP ZFHX3 SH3GLB2 RAPGEF6 UBA1 FBLIM1 NAP1L4 LAT2 MDC1 GPRC5B FDX1 MRC2 NCR3 TAC3 POU5F1B C3orf38 SACS ZNF302 SLC39A13 NRSN2 PADI3 VDAC1 ALG3 TBC1D10B MTMR1 RBM25 TPM4 PNISR USP2 ITSN2 NUP210 LAPTM5 CACNB2 CAPN15 PROCA1 ATN1 GNG13 TNF NR1H2 N4BP2 NFX1 APP POLD1 DNASE2 LUZP1 MAP1S GRPEL2 CSNK1D FLT3LG RNF6 PLXNB1 SPRR1A SOX10 SIX5 MYRF RCAN1 BAG6 EPOR PSAP TSLIG2 ITGB4 EHD4 RIN3 SDAD1 RUFY2 MAP4 BCL2L1 EHD2 ACTN4 ACOT8 FZR1 MYL9 PDLIM5 PKIB MOSPD3 VASN KATNBL1 TLE4 CTF1 IRGQ PDE4A FIZ1 IRF3 PPIF CLMP ZBTB38 RBMS1 C2CD5 ACER3 EBF1 PTPRS FN1 ABR IGF2R COG3 PRKCSH UBAP2L C5orf24 ADAMTS2 ADISSP ILKAP PPP3CA MPHOSPH8 FLNA PCGF1 BIN1 BRINP3 SYNJ1 USP45 LIX1L MKRN2 PRPF31 SAMD4B AGPAT3 KANSL3 PACSIN1 FNBP1L FOXJ3 KRT222 SEC61A1 TMEM33 MYOM3 PRPS2 ASXL2 ADD1 ZHX1 GORASP2 PRELP DLGAP4 CDC14B ISCA1 TRAPPC1 ARB2A SRPRA HPRT1 ATP2A1 PLCB1 DOK1 CAV1 TERF2 PDE1C SLC35A2 ARHGAP32 DUSP1 STAT3 SCARB2 NOTCH3 PITPNC1 TAOK1 B4GALT6 TNFRSF10B BCLAF1 ATF7 ARHGEF2 TSPYL4 UTRN PPDPF ABCC1 PPP4R3A NACC1 ELK1 TMEM185A PTPN12 FKBP4 ZFP36L1 WNK1 MIIP ITGA7 PPFIA2 MAP3K7 DES ZBED6 SLC43A3 PLEKHA2 LTB4R MBD1 COPG2 ERVMER34-1 NEK9 OCRL OS9 KCNE4 CACNB1 SYN3 ANKH ANKFY1 RTN2 OGA UBE2D3 BHLHE40 CPLANE1 NFYA CSF1 TMEM154 CNST CEP104 GART IL21 ERGIC3 MSRB3 RNF123 ADAMTS19 DDX3X SF3A1 ABHD16A MRPL2 HES1 SLC9C2 NFIC ZNF282 CBARP PLAU DYRK1B PAFAH1B1 INO80B SENP3 MTBP PCGF2 DNAH17 CDH24 CCBE1 SLC45A3 CSGALNACT2 MCF2L HDGFL3 PLTP PRR22 DLG1 ARHGAP22 AGBL4 SIKE1 ELL2 CCDC134 ANAPC2 SLC52A2 IRAK1 DOCK9 BTN3A1 CPNE1 SRSF8 STAT6 ENTPD7 PRKACA ZNF598 TMTC1 KLHL22 CASP6 STRN3 KRAS HDLBP ZNF483 SOS2 MORN1 TLE3 SNORC AMN SEMA6B SORD HLA-DOA EFCAB14 IGIP MED25 DTX3 RPL27A ZFPM1 SMC3 FOXP4 POLR2A RPL38 CERT1 TTC39C GCC1 BLTP1 ABCF2 RRBP1 JAK1 FBXW7 TRMT10A GAMT PBX1 USP9X MYBPH VEGFA TBATA CTSB CD84 MBOAT7 SLC12A4 PRRC2A C6orf62 MAP7 ADAM15 WDTC1 TGM2 DAZAP2 ZNF384 LATS1 GATAD2B SLC5A3 FRMD8 PIP5K1A UNC93B1 TRIM2 DDX6 ADGRB2 CLIP2 GBA2 TJP1 AP2M1 UBALD1 ZBTB7A IMPG1 GOPC WDR1 MACROD2 SPATC1L GSTM2 IWS1 PANX1 TBC1D17 ZNF710 PINK1 ARRDC1 THAP4 ITGA11 ACTB HNRNPLL KANK2 COL4A2 LARP4 WWP2 DCAF11 TXNIP RHEB PCDHGA3 MRPL30 SLC22A23 AKIRIN2 MOB1B HNRNPUL1 RPRD2 ALDH1L2 DNAJB12 BBLN OSBPL5 SLC9A9 KRABD5 PNCK MIB2 CSNK2A1 KLRB1 ESRRB SLC4A4 SFRP2 NECTIN2 MPIG6B RNF19A FBXO38 THRAP3 KIAA1217 CAV3 RTKN HSP90AB1 NME4 SMOX DBN1 CYP4X1 NAPA UBE2B NAPRT CTRC SLAIN2 TMEM115 NNMT TFCP2 ZYX QTMAN MAGI1 SLC12A2 STRN4 EML4 RPS27L DAB2IP EPC1 LMF2 LOX KLHL7 NUMBL CTTN PKM HBE1 VSTM4 ORAI2 RAD23A PNN CDK8 ARIH2 RRM1 RAP1A ZMIZ2 TRAPPC10 RUFY3 FXYD5 SLC39A7 PRLR TINCR RIT1 PDPN LIN7C TRA2A CNPY3 SNCG FOLR1 TNP1 PKN1 RHBDD2 STK11 SMYD5 SMIM10L1 ZNF281 SLC39A6 PRPF39 PEAR1 H1-10 CRP BCAT1 PEG10 NSUN6 BSND CCDC144A CTNNB1 NIPSNAP1 TMEM245 SLC39A14 AP1M1 ILK PGD PLCG1 TMEM61 EPHA6 BGN CD99L2 MARK4 PRRC2C ING3 LRRC41 DPY19L3 CNPPD1 ADCY7 NDUFS1 GRB2 FNDC7 RAPGEF3 SELENON HFE LIPJ B3GNT6 SLC6A9 KIF3A TAF15 VAC14 SCARB1 MLXIP ESF1 SLIT2 SHOX2 KREMEN1 TYSND1 UNC45A H2AX HCRTR1 TGFB1 RASAL3 SAE1 CNOT1 HNRNPU POLR2E ATXN2L CCR5 DDR2 KIR2DL1 REC8 CCAR1 TMEM132C PPP1R3B LRRC73 PML NAP1L1 ATP6V0E2 KAT6B MAPK1 ABTB1 FAAP100 ARSB ZGRF1 KLHL42 DNM2 NGEF THADA SRCAP USP47 DNM1 ZNF646 SLC2A5 GRPR KIDINS220 PTPN18 TMPO AKT3 MIA3 ATP1B1 SF1 GK5 MAPKAPK2 HGSNAT HKDC1 GABPA LRFN5 NMRK1 ZDHHC5 PRKAR1B WDR26 BAZ2A CYGB ACTL7B MOB3A EXOC5 ARID2 EIF2B5 SULT1C2 NLGN2 KLF11 ARPIN CALCOCO1 TUG1 MCTP2 ASMTL ABHD8 HIC1 NFATC4 CHD9 PTOV1 PVR RAP2B EPHA3 KLF16 BSG BBS1 PHTF2 RTP3 ANO10 THUMPD3 KCTD15 GAS2L2 SLMAP USP4 CYB5R3 MED7 MICU3 DGKQ ANKRD36B MSH6 LIG3 TUBGCP3 NPY2R PTGR1 MTHFD2L ACTR1B KCTD1 CCND3 MECP2 MEF2D ABHD14B SLC2A4RG TADA3 FAM234A BET1L DDX17 HEXA PHF12 SEMA3G MEF2A GPM6A AP1S1 STK38L TNRC6B KCMF1 PRR12 PLCE1 MRPL4 CXXC1 PXDN TPM1 SLC17A9 CRMP1 INO80 NHLRC2 BLOC1S1 PTPN9 HTATSF1 SERPINA1 CAMK1G RWDD2B CUX1 FYTTD1 ST8SIA1 SCAF1 CARS1 CACTIN MAF NSL1 AGPAT1 EGFR ZNF518A RCN3 ALKBH5 IDO1 JUN ULBP2 SAR1B PPP1R10 NBR1 NUCB1 HMGCR ZMYND11 SRGAP1 ANGPTL2 GPX3 CHD7 MET TRIM33 SREBF2 KLHL26 ITPRID2 PEX13 WWTR1 GBF1 SLC25A3 RELB MUC6 EHMT2 FER TBC1D5 OBSL1 EPG5 NUP214 RBAK NAT14 VIPAS39 NOAZFP ACBD4 CCDC88A GOSR2 MED12 MEGF9 TMEM242 RARS2 FXYD1 MRPL38 PARVB ALDH3A2 TMEM260 RPS6KA2 AP2A1 HLA-G COASY TMEFF2 VASH1 SDHAF3 PGLS ZCWPW1 TCF7 UBXN11 SIGMAR1 USF1 PIP4K2B LGALS8 GLYR1 DCHS1 NCSTN RNF26 HSF1 SLC16A1 TCAF1 UBTF CDC42 PCDHGC3 ZER1 TOB1 VEGFB PRKCD ARHGEF15 RREB1 CLDND1 GNB4 PAX1 STEAP3 LRTM2 HDAC10 UHMK1 R3HCC1L TP53 CKAP5 STYX IFT140 ZNF83 CDC42BPA DNAJC5 STIP1 EDIL3 MFN2 HPCAL1 IL17RC RANGAP1 PDK2 FNDC3A EPHX1 HNRNPUL2 PDE10A DEDD CABP7 PCMTD2 PPFIBP1 CANT1 AGAP3 FOXC2 ABCA5 RCCD1 FGFR1 FOXA2 PNPLA6 PDE4D SMG7 CRLF2 NONO SLC67A2 SLC1A3 KLF12 ALPI CENPT HECTD1 MERTK ADAM12 CBX4 BCAT2 PTBP3 ZNF460 ADCY9 SMIM3 BRD4 USP42 YOD1 ABHD10 FBXW11 DDC APOBEC3C TRPV2 STAT5B LRCH4 TMEM259 EP300 ARNT ZEB2 NAT16 RAB32 MUC2 CEP290 TRIB1 ARHGDIA ZNF580 DHCR7 SLC38A1 OGT THOC2 GAS7 ANK3 SMIM29 MLX MAPDA NHERF2 TRAM2 TSC2 FLI1 FAM76B EP400 NADK2 INO80D GLUD1 PAK2 CASK SFT2D2 CYP1B1 ZNF275 NUCKS1 MEI1 ATP2B4 DNAAF5 AKT1S1 UAP1L1 SLC44A1 TFE3 USP25 DCTN1 NPR1 COLGALT1 PRUNE1 CAPN6 RABEP2 SOCS6 NRG1 FREY1 PRNP STIM1 DDX28 FNIP1 GRHL1 SLC17A5 ZDBF2 MARCKS TOM1 ATG13 TRIP10 CROCC EEIG2 PI4K2A NUDCD2 CHD8 CPLX3 CBFB RPS12 VMP1 RUNX2 DUSP3 CNTROB SHB LRSAM1 DEAF1 LARP4B HPS1 RAC2 RALGDS SMARCB1 KLHDC3 ZMAT3 MCL1 ARID1B TM9SF4 ARHGAP27 NEK4 RHBDF2 SUPT6H REPIN1 KIF25 VPS41 LHPP OPA1 CAMKK2 DCAF16 SSH1 POLR3B INTS1 TMEM214 KCNJ5 NOL4 HROB APLF ANKRD13B SLC1A7 YIPF3 HSD17B14 TIAM2 ZFP69 MYO9B RNF216 IL22 DIO2 MGST3 ARHGEF28 PLEKHA1 ZNF175 JAM3 CALU TOM1L2 LEMD2 RBM26 GOLGA6L2 CLIP3 EGR1 EMC10 EOGT RALGPS2 PRRX1 PRPS1L1 SETX AURKAIP1 GHDC SFSWAP ALDH3B1 HGS RAB8B GPS1 FBRS CHCHD10 PTAR1 SNX19 TNFRSF19 PWP2 ASH1L SEMA4G NCOA2 PRMT8 TMEM31 MED15 DHPS TIRAP UBR4 GEMIN4 RRAGB MED26 GALC UBALD2 UBE3B MSANTD4 NME7 C6orf15 SLCO3A1 SLFNL1 SOBP ARID1A SLC1A5 FAHD2A SNTB1 CDH26 ENAH APLP2 DNAJC4 LMO1 PLCD1 SESN3 LHFPL6 PPARA NID1 KDM6A GSTM1 PACS1 HECTD3 SLC35E3 PTBP1 DNAI4 ZCCHC8 ARHGAP20 C10orf95 PICALM TRABD FUT5 SVIL APBB1IP PTEN KRIT1 ATL2 DNAJC10 CAPZB STX5 APPL2 IFT122 BCL9L DFFA SLC7A1 PLAC9 PTPN23 MAPKAP1 DLST HSPA4 ATP11A KCNK1 RAB27B RB1CC1 ATXN2 CABIN1 ABHD6 IFT81 LYPLA1 CARNMT1 EMX1 IGF2BP2 LMNB1 WT1 FSCN1 TNFAIP1 ARL15 SASH1 ZNF573 CYTH1 GLRB RANBP3 PARP6 RHBDL1 CNOT12 FOXN3 SPATA18 CHML HDAC6 SLC48A1 LIMK2 CAB39 ARGLU1 POPDC1 LPP BPIFB6 CMTR2 CTXN1 WTAP ABI2 KAT8 TPCN1 MYCN ANOS1 SAMD4A WNT10A CER1 UBR3 BPNT2 SCAMP4 PAQR6 ABHD12 MAP2K2 RAB37 AGK CEP295 GABRG3 SGSM2 ARHGAP24 BORCS7 NAT2 TNRC6C ETV6 PHLDB3 KNG1 ABCA4 CNR1 CAPN10 AJAP1 ITGB3 HS1BP3 USP21 EPN1 ZCCHC4 SPAST ZBTB40 ERAP2 RPS10 ZNF777 TNKS2 LRRC15 DHX29 UBA6 UBE2W NFS1 GFM2 TP63 NR4A3 PSMB4 HS3ST3B1 FAF1 MT-ND2 RBBP8 GNRH2 C4BPB TDO2 USP10 CSRNP2 ZNF326 IKBKG THRSP TTC38 DEFB123 PAQR9 CPD AFG2A ANKRD11 FASTK PPDPFL SCAMP2 MYH11 MAT2B HNF1B SLC25A1 DDA1 MEOX1 CKM PAK3 ANKRD1 ZFP36L2 ARFIP2 PACSIN2 CLASP1 CDCP1 SORBS2 LMNA NEU1 ARHGAP28 SLC6A8 RARG SPTBN1 PROX2 ITGA5 MSC CENPB LRP5 CERCAM PEX10 TBL1X GNS FAM13B STRN MBNL1 FAM76A SHISA5 EML2 SLC1A4 PDE8A CMTM1 MAPK3 BRAT1 RAB27A NAB2 PCM1 ATP2A2 MIER2 SLC37A4 YWHAE SZT2 CTSD PRKN SRSF6 NUDT3 SMO AP3D1 SORT1 IBSP GTPBP1 UQCC1 DMWD MOV10 SMYD3 DMRTA1 CNOT6L HNRNPA0 CCPG1 MALRD1 CEPT1 DGKA ZNF358 ADAM23 CNOT3 DDX42 STX16 HMGA1 PATZ1 XAB2 RAB29 CAPN5 PRR14 ZDHHC8 PTK2 PPIP5K2 USP34 DOCK6 MAP3K2 RBBP9 TRPM7 MAP2K7 LOXL2 IGSF8 HSPB6 PAPSS2 NYNRIN TAB1 CHGA KLK4 RORC P4HB UBE2D1 BEST3 DROSHA ANKS1B GSN GRK2 JMJD1C WDFY2 HIVEP3 SSBP3 PAFAH2 ATRX TRIO POU2F2 TP73 TEFM RASSF3 KMT2C ACO2 MAP9 SEZ6 TCF25 PPARD NSMAF CCNE1 NBL1 GRB7 SH3GL1 LRRC37A2 COL1A1 PLAUR DNAAF1 ADGRA2 CCNL2 GPD2 NHERF1 NIPBL TLN1 PTCRA SLC35F4 ZBTB32 HAPSTR1 MSMB INO80E MACROD1 MTCL2 PSD4 HPS3 RASA3 ZC2HC1A CTNNA1 XYLT2 CELF1 COX5B ONECUT3 SLC35A4 HP1BP3 KDM1B KCTD10 PSEN1 TMEM79 HS6ST1 BAIAP3 FLYWCH1 TTC39A ATP13A3 IGF1R TRIM27 EXPH5 BTBD2 EPHB3 ANHX AMOTL1 DIRAS1 GLUL TMEM87B GOLIM4 ZBTB20 ATP6V1A STAT4 KDELR1 C1orf56 ZNF496 TMEM238 ETV4 UCMA PLOD3 SUN1 ISYNA1 TMEM54 HAND1 PLD3 CPNE3 ELFN2 VEZT SETD5 ATF6B ZNF654 CDC50A FASN UFM1 FBP2 CMTM4 RCE1 UCP3 FAM91A1 TM6SF2 KHSRP SPRED2 RPS24 NCDN GUCA2A NAA40 NDE1 HMBOX1 DAGLB RPP25 WASL DENR SLC25A46 FRMD4A WNK2 HIPK1 WDR6 SPRYD3 COPE SLC25A39 PPP3R1 OGDH IL1R1 XPNPEP1 ATP7A FGF18 MLLT6 CDH15 BYSL LNPEP SLC11A2 MEN1 LUC7L3 STAT1 PRRC2B IGSF3 BMP1 RRP12 NCOR2 SCARF2 AFDN JUND ZNF398 PLAGL1 CAMK2G TULP4 FBXO9 MAZ TNK2 TSKU NEK1 ZFPL1 DDX11 CNTNAP1 PAK4 CREB1 AGTPBP1 SYDE1 PPM1A YTHDC1 AQP1 ST8SIA3 EXTL3 SORBS3 PIP5K1C RASA2 CPB1 GPC1 KDM5C ERC1 CAPS CBX8 CST3 SCAF11 KCNA5 ASAH1 ELN PLPPR2 PAWR RBM41 VPS18 H2AZ2 CA12 JOSD2 PREX2 LTBP4 ZC3H7B GNAO1 MTMR9 SMAD3 NAV3 TTC7A PRKAB1 GDNF NOL7 CEND1 UPF1 ZNF526 INPP5A SGO2 COCH MAP1LC3A GAS1 RBM3 MTSS2 BEST1 BCL2L13 MED13L KHDRBS1 COL6A2 NCAM1 GLE1 RAB40C IGFBP4 AKT1 HTRA2 CCDC106 NBN SYNE2 CTDSPL2 UBE2G2 BAX CLIP4 SMARCA2 ZNF160 FOXK2 TRIM36 TRIB2 BAAT DHX34 MXRA8 ENTREP3 TEAD2 POLH A4GALT TSC22D4 ROCK2 ESR1 TRAF7 GSTM4 PIRT NAA25 SMARCA4 SPPL2B NSD2 CUL7 CCL24 LRRFIP1 OSBP GM2A MCM3AP PHC2 GIMAP1 SNAP25 CAMTA2 GSPT1 FGF4 NMT1 NUFIP2 SMTN MPP2 CTDP1 ANAPC5 ST3GAL3 RAB3B EME1 CDK18 ZFYVE27 TP53I11 ATF1 TENM3 AK5 RHOG GIPR GGA3 MTA1 EXOC7 OSBPL1A PDE4B CITED2 MAPK14 FBXL17 GLRA3 ADSS2 TBL1XR1 ENDOV ASAP1 MGRN1 TPP1 TTLL9 FLOT1 LCN12 KLHL17 SLC35H1 RXRB YIF1B CSMD2 LAPTM4B VAMP2 CTNNA3 HMGN5 MMP11 IL37 KBTBD2 CTCFL ARMH1 CIZ1 EEIG1 CDK10 PCBD1 DHX9 HNRNPH1 EPAS1 PEBP4 LRRC27 NLRX1 APBA3 CLINT1 PARD6G ZBTB45 ATRNL1 PGPEP1 PCIF1 DAAM1 MSL2 BLVRA PDGFC LYRM7 PIK3C2A PPP1R15A SLC1A1 BCORL1 GGA2 H6PD RNF150 NCKAP1 LYG2 GRM4 ZNF503 ATOSB PHF20 PLXNA3 AFG3L2 HSP90B1 KIF12 RIPOR1 ARF3 CD276 CCDC124 SF3A2 FBN2 FAM111B SPSB1 LMOD1 NADK PRP4K PATL1 TMEM222 NDUFA5 LRRC28 ASPH TOX4 PEX5 ELF1 YTHDC2 ZBTB26 MAF1 B3GAT3 ARHGAP1 MYCBP2 CD74 UBXN4 OSMR CDC42SE1 GLS ZSCAN32 PDK4 TAPBP RHPN1 ZNF425 CDV3 PHF3 NIBAN2 CHPF CEMIP NUP98 COL6A1 TFDP1 SREK1 PALLD VPS13C TPRA1 ZDHHC21 SPDEF SAMD12 MMP14 DMPK ELK3 PCDH7 NPAS2 LRRC43 CDK14 ARK2N ITGB2 TET2 RAVER1 TMOD3 LY6E EXOC4 PCDH8 CADM1 ZBTB18 HSD17B12 GPR137 PLBD2 DDX54 ATP11B CRK SPATA20 GPR20 SIN3B C5orf22 WRAP73 PTPRO MAST2 LZTS2 SEMA6C CC2D1A CHRNA2 G3BP2 ABO CRTC1 RBM42 RARB WASF2 TASOR2 PEX14 USF3 DRAP1 DQX1 EML3 CAVIN1 HNRNPL IHH ALG5 TMEM102 ATXN7 WFS1 ELMO2 SS18 NUMA1 CKAP4 MBNL2 PFKL TLCD2 WDR59 BAP1 TXN GPR62 SLC9D1 MBTPS1 KMT2D MEX3C RSF1 ENOSF1 XPNPEP3 FAM219B IFITM10 TGM5 CD44 CCDC197 GCLM PPM1H WNT5B SPIRE2 RAPGEF1 RNF19B SOX6 PGGT1B TEK MBD2 ARFGAP1 CTSZ PXYLP1 ST3GAL1 REEP3 SEC14L1 TBX18 IQSEC2 MCF2 KCTD13 MGAT4B PTPN21 PTPA CD226 ME2 CNOT8 TMEM158 HOXC10 CMIP CD151 AGRN LPIN1 POGK FKBP8 ZNF468 PLEC C12orf56 ICAM1 CALR TACC1 ERF NXNL1 SPTAN1 RNFT1 DCAF15 SRSF1 ASPNAT C11orf24 TGFBR1 GTF2H1 DLG5 LGALS3BP EPB41L1 RNF126 LMAN1 TAB3 SP1 PTMS RNF138 KMT2A TMX4 POLRMT MYCL KCTD5 TMCO4 LIMA1 BAG5 ARMC8 TRIM8 TBX2 NOTCH2 MYO9A TLE5 BANF1 SH3BGRL3 COL26A1 ZNF268 GNAQ CYP3A43 FBXO44 SGF29 ZNF765 AAAS WBP2 ERCC2 HYCC1 KRTAP8-1 RTL8A KLHL20 ZNF506 DNAH1 G6PD TGFBR2 PCYT1B SRSF10 KCNJ10 TSLIG3B ZNF331 EXOSC5 SBF1 OTUD5 LTAP1 NRG2 C6orf136 ARL8A SIGLEC11 RAP1GDS1 WAC CYLD ABCA2 INF2 MAB21L2 LARP1 CYP2E1 KITLG ECM1 LMO4 XAGE3 MGA PPP1R11 POFUT3 TMED2 IRF2BP1 FOSL2 NFKBIB RC3H2 SLC24A1 ZNF680 FADS3 LYNX1 SPRED1 TUT7 RDH13 TOP1 AXIN2 SLC4A5 PHLPP1 CHM SYNPO BCKDK ATP6V0E1 ID4 GANAB RNF208 AXL TCAIM SAMM50 CHCT1 DIP2C ZNF837 FGF5 EXOSC3 ZIC1 ABCC9 RENBP CCDC85A TAOK2 ERI3 THBS1 VAT1 FZD1 GPR21 ITCH LCN1 TRANK1 TNPO3 MACROH2A1 RFXAP KLHL27 SUMO3 POLD2 SLC6A6 LENG8 FOXC1 UBL7 VAMP3 ZNF644 ZYG11A PTPN11 SEMA4F PLCD3 UBE4B CLEC11A ACAP3 NABP2 PI4KB KAZN HBS1L OAF NPRL3 DDX52 LMF1 SH3KBP1 COL13A1 NFKB2 RAB11B GATAD2A ATG2B CLDN8 NRIP1 TMED4 CACNA1I CDK13 CANX ERGIC1 SLC25A28 TMEM123 SIAH3 RBM14 MIB1 FAXDC2 SEMA6D USP5 SIRPA POLM VARS1 ACADSB MYO3B CREB3L1 RIC1 ZNF704 PNPLA2 TMEM37 LSP1 NUP50 CLOCK DPY19L4 TRUB1 HECTD2 ARMC9 ULK2 FYN XKR6 ABCD1 CDC42EP1 ENO1 SGSM3 TCF7L2 ADPRH NAPEPLD SBF2 ACAD10 UBTD2 DRG2 DPP9 HSD11B1L SENP1 GMDS AGAP6 E2F1 MYPOP SUCLG1 PARP3 TRIM23 MPHOSPH9 OXER1 EVI5L PRICKLE3 MELTF FOSL1 BCL6 MAPK8IP3 GIMAP6 DSTYK ATP6V1C1 PCDHA2 HOXD9 SMG9 GGT7 SAMD10 RPTOR MYO6 HMG20B RELA METTL26 COX20 MTMR6 FCRL5 SMPD1 MKLN1 MINK1 LMLN WDR48 NEDD1 PTGER4 PHLDA1 KIF26A RIPK1 PYGO2 SMCR8 DDX25 GLCCI1 GNA13 HOOK3 ZFR ESCO1 MIDN SLC29A1 TIMM17B ZDHHC13 FOXP1 SLC17A7 SNRPA NSG1 PRRG1 SKP2 RBM6 WDR24 ALDH18A1 PPP1CB SPEN NR2F6 STARD10 LNX1 SBNO2 TAF3 ANP32A EIF5B MOGS E2F7 BPTF SEL1L3 PPP1R9B WDR90 GFAP GNG2 TMEM201 GAD2 ARHGAP35 MICAL2 EFNA5 NKAIN4 STK10 RPS11 S100A5 NR1D2 FGF7 CNN2 TRMT1L CREBRF NCKAP5L POM121 MUC8 TCF3 C1orf116 GPBAR1 RUSF1 PEX19 XPO7 CC2D2A SKI CFL1 PFDN4 USP48 SPAG9 NFIB KPNA4 NRP2 CES2 FAHD1 DNAJB5 RIOK3 ERLIN1 B4GALT1 TWF1 ZXDC FAM131A AVL9 GSK3B TASP1 TTPA SMARCC1 WWC1 NAV1 SNX27 PPP2R1A TTLL10 LRP1 VHL TUBGCP2 INTS11 NT5DC2 GET3 L3MBTL2 LIMD2 GRINA GPR176 TRIP6 TECR SYNCRIP SMARCD1 MYO10 TMTC4 RHOB GTF2I WIPF1 ATAT1 TGFB2 METTL9 TRIM28 TRAF4 SPAM1 PDE7A ZFYVE1 PREX1 MYO1D MLF2 NAA15 RFC5 P4HTM PHAX MRPL42 GDI1 MLEC FTCD HSPG2 PIK3R2 ODF2L COQ8A KATNB1 C1QTNF6 PCSK5 MT-ND6 ASXL1 CCDC136 RAB2A CRTAP B3GAT2 MED16 MAPRE3 TTYH3 NFRKB MYH10 SOX5 ALDH6A1 NAMPT LSS CFAP45

Column: medi-104-e45473-s001.xlsx-Supplementary_file_4-Unnamed_0
Genes (100): VEGFA BAX CNR1 NPAS2 SASH1 ELL2 H1-10 GPX3 FASN ABCF2 ITGA7 MAPRE3 SLC25A37 UBN1 PHLDA1 SORT1 DUSP1 PEX5 FOSL1 FAXDC2 DOCK6 TNFRSF10B PDK4 ADAM12 PPP1R15A RELA ZFP36L1 SLC6A8 NRG2 TBL1X TOB1 SMAD3 MAB21L2 JUND EGFR HES1 FOXC2 FGFR1 TBX2 BHLHE40 BIN1 SPAST PHLPP1 SEMA3G ID1 LTBP4 LMO4 TGFB2 PPFIA2 DNAJC10 SPPL2B HOXC10 NPR1 LPP TRIM33 TSKU SHOX2 ZFHX3 WASL SLC1A1 TEFM GEMIN4 NR4A3 KLHL26 NAMPT ZNF331 IL1R1 LMOD1 IDO1 DNAJB12 UBE4B BCL6 GSN DDR2 ADISSP CYLD MACROD1 RRP12 MYH11 FADS3 HBE1 EPOR GPR20 FOSL2 PNPLA2 ZFP36L2 PDE4B CITED2 KCNE4 ZBTB7A SLC39A14 RHOB SPTBN1 SORBS3 NID1 DOCK9 PDE1C CCDC88A SPSB1 PDE4D
